Gene lists read by software from the paper's tables and supplementary files (Rummagene). Names were converted to human gene symbols, whatever the organism studied; row order is not kept.

Genes (2056): HLX, TET1, FEZF2, UBXN1, EPHA7, TFAP2D, APOA4, INTU, ZC3H14, SHANK3, CCT6A, PCNA, CSTF1, IFI30, TAS2R8, NDST1, IMPACT, FAM9C, CCL13, CHRNA3, IKBKB, NTRK3, POSTN, CACNA1S, INHBE, SSBP3, CORT, TRIM21, HAUS2, CCT8, MRAP2, HIPK1, AQP1, PDIA3, EHD3, COL1A2, SLC24A2, PRKAR1B, GINS1, PKHD1, SNRPA1, IGFBP4, RHOA, MC5R, IHH, KPNA4, EIF3G, BTRC, ARHGAP9, PCM1, AFG3L2, OGN, RAB9A, RAB11B, H3-3A, DCP2, FBP2, PGAM1, HTT, GDF11, CENPE, SYS1, IL4R, CD9, RIPPLY1, ABHD6, CAV3, IGFBP5, CAV1, POLR2H, SOAT2, VWA1, OR7A5, MTCH2, SHFL, TIMP4, PTGS1, H4C11, MYO1A, GNPAT, OR1N1, ANAPC15, UBE2B, GSTA5, CNR1, TLR1, RAB11FIP4, FOXN1, ERCC2, CD3E, TBC1D10A, SIRT4, TRIM9, SERPINA12, APP, FMR1, FGF23, COX6B1, ROR2, ST6GALNAC4, CARMIL2, PSME4, SLC3A1, CTNS, RAB23, DRD2, N4BP1, MAP9, CCNB1, SNRPB, SENP1, OLFM1, SYK, CCR9, ATG14, NUP54, TTLL7, POLA1, SNX25, WNT3A, DNAJC10, RHBDD3, PRDX3, TIMM50, H2BC1, RAB10, ZC3H12A, GABRR2, UGT1A8, PEX5, FSCN2, LY96, SARNP, HLA-E, PRDM16, POMC, ETV4, CBLL2, BGLAP, BRINP2, SFR1, PRKAR1A, GALR2, SLC35A3, BLOC1S6, ANK2, KIF17, HLA-DPB1, MTOR, ITGA8, ADAM11, SLC4A5, PEA15, TNKS, SCNN1B, SLC39A1, NUP133, PRKD1, PRSS38, HCLS1, IP6K2, PCK1, IFNA21, LAMTOR3, AKT1, SPIN3, ERCC1, AXIN2, ABCC2, ABCC4, TBC1D9, RANBP3, PDPN, PIP4K2B, CDC20, KGD4, HELLS, ESR2, UBR5, EXOC6B, NEDD4, DUS3L, VGF, GPR149, ADRB3, B4GALT2, H3-4, MAP3K5, WWC1, TEN1, ISL1, FASN, ATP8A2, DCLRE1C, IL22RA1, SLC9A1, MYH7, SPOCK2, SGK1, EDA, CTSV, CLIC1, ADAM22, SIAH2, FFAR4, RPP14, ERG28, NLRP10, NF1, RELN, OR4K3, MYH4, PIM1, RAD51B, ADORA1, RACGAP1, PAPOLB, GLRA2, WFDC6, EPHX2, OLIG2, WIPF2, CACNA2D4, AMY1B, COMMD1, STC2, PDGFA, GGT1, TNNT2, TAP2, CACNA1B, BMPR1B, TPI1, CFL2, KCNC2, CNGB3, ACVR1, IFNAR2, CTSL, NUP107, ALDOB, PTGDS, TOPBP1, CDHR5, VEZT, COX4I1, CALCRL, WNT7B, SPIRE1, RXRG, POLR2F, XCL2, CACNG8, RPS3, LARP1, TBP, ARF1, WNT4, ACSL1, ADAMTS2, MEAF6, PCBP2, CYLD, ST3GAL1, ST6GALNAC3, GNG7, RERE, H4C3, FGF9, PAH, PLCZ1, TRIM32, PRKCE, FABP5, TIAL1, UPP1, SPACA7, ANKRD2, KCNJ9, MRPS33, CLCNKA, ENDOG, PLA2G2E, PPP2CB, GHR, OSTC, TPM3, TRPM7, CEP41, TENM4, SLC16A1, CHST6, MIB1, NUP43, CNTRL, USP6, PCSK9, TJP1, CHL1, PSME1, PHC3, IFNW1, NUP153, PRKAG2, SLC8A1, AP1S1, CAMK2D, PRNP, SCN7A, GATA2, PTBP1, MAFF, DOCK2, DYRK1A, TCF15, RNF112, PPP1CA, FGFR2, PROK1, XYLT1, MRPL58, CSNK1E, PSMC3, HAUS1, KCNA2, TAF5, MYL2, FUT9, ARSA, TLR7, PCARE, PRKAA2, IFNA4, STX17, POU2AF1, NR4A3, APOBEC3B, PHOSPHO1, PIP4K2A, IFT38, PKP2, CDH8, SP100, COX5B, S100A12, NAE1, TSEN34, ANO3, OR11L1, PITX3, ABCA4, MYH10, GBX2, MCU, TMOD4, NTSR1, SLC16A5, BAD, NOS1, NMNAT1, DNAJC19, NDUFV1, SOS1, SLC6A20, PRMT7, HELB, CEP63, CDKN1B, GRIA4, BIRC3, MPO, ATP2A3, DES, PRKACA, IKZF3, LEO1, CYP4F12, TGFB1I1, MORF4L1, RIPK3, AP1G1, CD36, SEMA3D, SMPD1, TGFB2, MICU2, PRKCD, FOXL2, ATP12A, TNIK, KLF5, MRPL18, EFNB1, POLR3D, ITIH4, SAXO1, POU3F1, COX4I2, NKX3-1, PCCA, PLXNB1, COPZ2, YJU2B, P2RY2, AOPEP, POLR2D, OR4D2, TLR4, SLC39A5, OAS3, ORC1, HLA-DRB3, LTBP4, BTK, CARD9, FOXO1, SBDS, ARHGEF28, SOD2, OPRD1, KALRN, PEX6, CRB3, DDX42, CD5, MAPK9, FNBP1, CCNY, N4BP2L2, KCTD16, UGCG, LYZ, ARNT, GNB5, GPD1L, TIMM10B, SLC16A13, FEV, DHRS4L2, PSMD3, ARHGEF18, HSP90B1, C1S, TOB1, PSMF1, BMP3, RPL10, TSPO, CHD8, LTF, FLNB, PITX2, DHFR, ALDH3B2, MCEE, NFKB1, UBB, KCNN2, LEFTY1, DNAH7, PRIM1, ELOVL3, ADCYAP1, CTRC, LMO4, CAV2, PSMB6, OPN1LW, IRAK2, MLST8, IL11, VIP, SMARCE1, TNR, ADGB, TH, IMP4, NLRP3, CLASP2, ARCN1, C4B, ACTN2, MMP14, CDH2, ATG4A, MTERF3, PTK7, GNB2, DCAF1, EXOSC6, SIK1, SYT3, NADK2, PGLYRP2, PSMD2, MAPK4, ANAPC5, IRF4, NEK7, MEF2C, MTHFD2, APOC1, CCDC163, CHMP1A, YWHAZ, RPLP1, TP53, INPP4A, CTSG, NDUFC2, CCL4, ICAM1, EPHA3, ACE, INCA1, GIPR, PSMB1, GHRH, CROT, CNMD, DNAJC3, TNFAIP3, AGER, H1-3, C1QBP, WNT9A, TRAPPC10, GAS6, CDK4, ATP6V0C, RSPH4A, NDUFA9, SUMO1, IL19, GSN, UNC5A, RCHY1, EDN1, NDUFB3, VEGFD, THBS3, FAM76B, SLC9A6, NMI, SAMSN1, IL2, GSTA1, ALAS2, CTSW, KRTAP11-1, DNAJC15, CES4A, USP9Y, DSG4, KLHL22, MTMR1, FOXA1, NEK6, TRIM27, TACR3, ANG, PACSIN3, STX7, TRAPPC4, CFP, HRC, H4C2, RPL7A, HFE, FAT4, ARNT2, TMEM64, NKX2-3, SRD5A1, SERPINB7, SHH, MAPT, HSF4, PSME3, ACER3, SKI, PTPRK, POU3F3, SHC1, SYNDIG1, KNSTRN, LRRC10, PIGX, PODXL, B2M, PLA2G4A, DNAH8, ATP5F1A, PELI2, SLC25A34, GSS, HOXC6, ADRB1, SLC10A1, PTPN21, SYT6, DIMT1, ACOX3, AREG, ARID5B, IL13RA2, RGS16, C5AR2, CNGA1, HNRNPR, CYP4F2, IGSF5, STK4, ALDH5A1, NOS2, UBE2S, PPARG, NRN1L, ANXA4, SFXN1, CDK6, CCL3, KLF11, ITGB8, BMAL1, RPL18, PAK1, CDKN2D, FBLN1, LPA, DDI1, WDR12, NUAK2, NR5A2, MAPDA, NUMBL, TGFBR2, HMGCR, CAPN3, PSME2, POLL, ITPR3, ACACA, LSM1, OXTR, BAX, GRM1, IL36RN, IRGM, JSRP1, SCN1B, SCN3B, TNFRSF10C, SEH1L, PPP1R13L, AQP9, AP2A1, CILK1, IGF1, CLEC5A, PIP4P1, SULT1A3, NDUFS8, KIT, NEDD4L, RPL35, SETD2, FOXB1, PDX1, POU1F1, CLDN11, NEFH, IL10, JTB, AGXT2, POLH, MYOC, ATG5, MRPL30, CDC42, YWHAE, OR51F2, HESX1, FLOT1, XRCC2, CETP, DUSP26, PLA2G6, WNT5A, INS, B4GALT5, IZUMO1, APOBEC1, CA2, TBR1, ZFP36L1, ID2, ATP2B1, SNX10, SLX1B, CEP290, MYD88, PSMA1, CTSS, ZNF268, CLDN19, IRAK1, BIRC6, NKX2-1, ITGA7, SEMA3C, PRKD2, DDAH2, MMP1, TLK2, HK2, SLC44A4, PRKAR2B, CHMP4B, MAP4, PSMD10, RIPK2, PNPLA2, ATP5PF, CIT, TIMM8B, BUB3, PSMC6, KRT2, TBX4, TIMM22, DHX8, OTUD5, GPER1, STX16, EXOSC3, RPS27, HMGA1, F11R, PTPRM, KRT16, TAF15, H2BC17, EYA1, SH2B2, ATXN2, UVSSA, WASF2, SPOCK1, CXCR3, ASF1B, ZBTB1, SMC1B, SUMF1, ACP3, SULT1E1, PEX19, CLIP3, ACOX1, MAGED1, DNMT3B, BPI, GNAQ, SOD1, GOLGA2, TLR6, UTP3, FOXM1, AADAT, RYR2, MAPK11, CAT, C2CD4C, PAX6, IFNB1, PIGQ, RAG1, SLC7A8, GJC2, PDZD11, GNG3, HMG20A, AVPR1A, NR5A1, AXL, OCRL, ITPKA, SOCS4, CDC7, SULF2, COX11, FGD5, PLA2G2A, NFKB2, CEBPG, LATS2, GTF2A2, PTTG1, ATP6V0E1, ASCL3, STX4, MED30, ARL5C, GATA4, PRG3, HCN2, BRPF3, ANAPC4, KNTC1, TCP1, ORC2, PSMA7, KCNA3, CHGA, TNNI1, LCAT, TYW1, MRPL44, MCM3, DLX1, GHRHR, ATP5IF1, PHAX, OR2G3, LRRTM4, GABPB1, OMG, AKAP7, HBEGF, SERPINA7, IFT122, HACD2, TRIM15, TMEM175, ASPH, H2AZ1, CSPG5, TMEM231, CDKN2A, MRPS18B, VCAM1, ARHGAP32, SLC41A3, DDC, DACT2, CSF1R, PSMD6, SLC7A14, CSGALNACT2, SEC24B, LAMP5, PTPRN2, DTYMK, PPCS, HDAC1, GNA15, SLC25A28, SRP14, GNPNAT1, IFNA10, SLC27A1, PRMT2, CENPM, WAC, MITF, CXCL2, NOS3, PRKCI, IFNA6, FASLG, EPOR, NPC2, HGF, VSNL1, ANO7, ARHGAP4, PPFIA3, ELK1, GNAI3, PRDM6, CAPRIN1, RAP1B, FERD3L, RAB3A, DCC, SRC, PSMB10, PSMC5, EXOSC5, AFTPH, F3, PTPN4, JAML, TGFBR3, TBX20, UQCRHL, SLC24A5, AK1, ACER2, ATP6V1H, CACNA1A, PEX13, SLC6A1, BMPR1A, TWF2, B4GALT1, PFKFB3, ABCG2, CACNA1C, TIAM1, RIMS1, ZBTB16, SLC44A2, PXN, PIK3R2, PLP1, RPS6KA4, PLAUR, NDEL1, FASTKD5, SDHD, EPHB2, EFNA5, NKX2-5, XYLT2, APOB, KL, GLI2, GALNT6, UQCC2, UBE2D1, GNB1, LAT, MVK, TBX1, ETFA, PPT1, PEX2, HES1, CXCL12, PPM1E, LOXL2, PPM1A, RAP1GAP, HPGDS, ARPC2, NFATC2, GPD1, ESRRB, CTSK, MBOAT4, FABP6, CALHM2, STAT5B, NDRG1, PIK3R3, MRRF, ANXA5, ATP6V0D2, ITGAV, KANSL3, PRDM10, POLR2A, RPL24, SPINK1, LIMA1, AURKB, H2BC14, GPX4, NR1H4, CRLF3, PTGS2, SPATA13, SASH3, ALDH1A2, ECM1, EPCAM, CRADD, GLDC, RAF1, SIN3A, MBTPS1, SYT4, PLCB1, SGIP1, H4C13, NDNF, RPLP0, CARTPT, RPS18, PSMD7, ACER1, OR1D2, PSEN1, DDX41, TUT1, NXPH3, TSC2, TBC1D2, DISC1, KCNJ11, P2RX3, NCAN, ATIC, KCNH6, TCAP, GPR37, GPR139, FADS1, STX5, KIF5B, GNAI2, GFRA1, PYGB, FGF2, ATRX, PAM, SPRY2, MCM6, GGT7, PDZD4, AGTR1, HNRNPU, SRRM2, SLPI, ZMPSTE24, RHOU, CDKL3, CTR9, OR51A7, RPS15A, EIF2B1, KLHL36, RELB, SDHC, USH1C, ABL1, KLK8, FZD5, RASGRP1, PRL, MRPL46, SCNN1G, PCDHB16, ODF2, SOX11, VDR, RELA, ATAD2B, TLN2, CBX3, CCR7, TMED9, OPTN, SCIN, DYDC2, TP53INP1, GRIA1, IRF5, MIDEAS, LRIF1, DGKI, PKN1, SEMA3B, CUTC, STARD7, BMP5, DNM3, RTKN2, GSAP, GPX1, PCOLCE, GFPT1, LRWD1, PXMP4, PLEKHG2, ADRA1B, PARD6G, SCN10A, GTF2E2, TIRAP, ECT2, CALM2, ARFGEF1, SP3, FKBP7, WNT10B, CYP2J2, TACR2, RPS2, KATNB1, RAB8A, MTF2, PLEKHO1, SLCO1A2, FIG4, PPP4C, FN1, CNGA2, GBGT1, CCL15, WASHC5, TRAP1, RPS19, NMB, DYNLT1, DACH1, COL25A1, GZF1, MMP11, TRPM8, ARHGEF3, HOXA5, LYN, CEP135, KCNB1, LCP2, PAF1, DNTT, ATG9A, MFF, PDE1B, ATM, PSAP, RPL38, SERPINC1, ATP1A4, NOL6, PPP6R3, CYP1B1, LRTM2, NPY1R, BMP7, PSMD14, AMDHD1, CPSF6, EDNRA, UBE2D2, IFNL1, MEX3B, DKC1, RBMX, IL1B, SLC4A3, CTNNA1, GTF2H5, SLC6A4, H4C12, XPO4, PTN, HNMT, PRF1, GSTK1, RGP1, SPP2, SLC22A2, GNG13, ZNF718, PRKCZ, ATP1A3, KLF9, SULT1A1, TP73, H4C4, TAC1, SLC29A1, UACA, IL6, RPS27A, IRF3, UTS2R, NSDHL, UBASH3B, GP6, MAPK12, SERP1, ACVRL1, PPARGC1A, LTB, RABGAP1L, HIP1R, PSMA6, E2F1, ULBP3, KPNA1, FSHR, LRRK2, PLEK, RBPJ, CPT1A, MLXIPL, ARFIP1, ELOVL1, TIAM2, UBE2V1, DNAH1, SVIP, ANK3, RPL35A, IFT43, AFAP1L2, RPL21, PIK3R1, PSMA2, MVP, CCNA2, OCA2, RFFL, TMLHE, IFNGR1, CLEC14A, ATP7A, UGT8, RBM39, PSMC4, BAP1, ARPC5, KLHL40, TGFBR1, SLC18A2, RNF41, NOTCH1, IDH3G, PRKCA, AK5, KIF2C, PPIF, RECQL4, MYO7A, DLST, P4HA3, HIGD1A, SLC26A7, KIF14, HMGB1, FKBPL, KCNQ1, FGF10, TOB2, COX6A1, PMPCB, TUT4, INPP5J, SUN2, TLN1, BNIP1, CTLA4, DMPK, CDA, GATA3, RRAGC, USP9X, MRPL19, TYMS, LPIN2, BSCL2, TNFAIP2, EIF2S1, ENG, CSF1, C9, PCTP, CORO1A, TAB2, RHOJ, H2BC9, PRKCG, TXNRD2, NEK2, ADGRD1, THBS1, CORO1C, MXI1, SOX6, VAMP3, SLC6A2, GCK, IL17A, SLC6A3, CNOT6L, ZPR1, OGDH, RPL26, MT2A, CD300A, CACNB4, DMD, CCL21, HS6ST3, PREB, SLC25A17, MYF5, NEGR1, ECSIT, GYS2, STX1B, PLG, GAB2, RNF8, POLR2J, NMUR1, SSTR3, CNTN2, CCL19, MESP1, RPS6KA3, ZDHHC9, DOCK4, ZNF385B, HP, PTEN, TSPAN2, HCK, PPP1R14B, ATG7, CACNB2, TGFB1, DISP3, PRDM2, ADRA1A, SPAG17, ATP6V1C1, VAMP7, USP17L5, FOXP2, NUP210, SRSF1, TNFRSF1A, LEP, KANSL2, RORA, INPP5D, CSK, SKOR1, KRT8, SPRR2A, SLC16A11, SREBF1, RAC1, REP15, DYNLRB2, SPRY4, NECTIN2, CPSF1, MAP3K7, TAP1, STAM2, NUDT3, ADIPOQ, GNRH2, SERPINH1, DPYSL3, HEY2, AP3D1, UGT2B15, SIRT6, SMCP, VAX1, PER1, BBS2, NTRK2, AURKA, ADCY7, PTPRN, APH1A, NUDT5, ATP8A1, NDUFA6, ATP2C2, NDUFB1, ADGRG2, TP53BP1, MRAP, NELFA, FKBP9, P3H1, CRY1, CD3G, NSD1, GATA6, PRLR, TNF, TSC1, FGF18, ATF2, MMP20, SCOC, ATP1B2, DDB1, HRH1, PCF11, ZFAND2B, ARL3, XPO1, MSI2, IGF2BP1, ACTN3, SMC3, PPP2R2A, TRMT2B, TRHDE, HTR2B, PPP2R5A, DUSP8, WNT2, AGFG1, HMOX1, NFKBIB, CDK9, SFN, CHERP, CCRL2, FZD2, H3C6, DMTN, CNIH1, GSK3B, RALGAPB, EDN3, MS4A1, PTK2, KCNA5, INO80E, NR2C1, MYEF2, DAB2, ESPL1, SPTLC2, SLC16A8, NUP35, UCHL1, CASR, NFKBID, MCTS1, MRPS6, TNFRSF11A, POLR2G, PYDC2, TBX15, KIF5A, FAS, TACR1, GCGR, DOCK1, MRPS5, DCK, RFC4, BSG, MEF2A, NECTIN4, ADGRB1, COXFA4L2, SCARB2, DECR2, OBSL1, RARA, SMARCA4, LATS1, RGPD6, RC3H2, HAND2, MTMR14, SUV39H2, NCKAP1L, PAK4, PKDCC, ANKRD33, ARSK, LDB1, ABCD3, HNRNPH3, NNT, SMAD3, UBQLN4, CAPN15, GNMT, BRCC3, TNFSF18, TBXT, ADRB2, SOCS5, SDC4, REST, ASIC3, STAG2, DBH, GABRG3, PRKAG3, ERBB2, ZC3H8, NPB, SEMA6B, BCL2L1, VWF, MAP2K1, PER2, CLASP1, TAF1A, TACC2, ABCC10, TMEM106B, RBM4, CHRND, GHSR, MYB, BCL10, SMPD2, XRCC6, MYH9, KIF3A, UGT3A2, AMELX, ERMN, SWAP70, SIPA1, UBE2L3, PLCG1, CLP1, SOCS3, ANLN, ACOD1, MYBPC3, KNG1, USF1, ALYREF, FOLR1, PPP2R5D, TRIM16, PATL1, SNX18, ERN2, FGR, PSMB2, ATP8B3, SEMA4G, ARRB2, RIPPLY3, ATF3, IRX5, CITED1, PRAMEF4, SGTA, RPA4, TWIST1, EDC3, RANBP6, PELI1, SIX2, IL33, RPS24, COL27A1, ASCC1, SCARF1, ADAM7, NAA60, SMARCD2, RBP4, SLC27A2, CACNA2D2, CHRNA4, AK3, HLA-DRA, LMTK2, CEP19, TUSC2, RAD50, ELP4, STMN2, BMP2, VPS4B, LASP1, ATP5MG, CDC23, ZYX, ABCA7, GFI1, STK3, VPS45, MAT2B, GSTM1, GDF2, REV3L, UBQLN2, RAB3IP, NLGN1, LRRC7, IFI16, RBX1, WLS, CRB2, CCND1, TBXA2R, LUM, NAPA, ANXA9, ARHGEF2, CHRNB4, DYNLL1, FLNA, P2RX7, BCL3, RAPGEF4, FSHB, NFAM1, NEUROD2, ADCY5, NEU4, ST6GALNAC2, TNFSF14, KANSL1L, GSK3A, ASIC1, CLN8, CRHR1, AKR1B1, GUCA2B, HRAS, OR9G1, CHEK2, ZNF488, CHMP5, APOL2, SORT1, PRPF18, GLUL, FANCB, IL18, IL24, CDK5R1, NUSAP1, DLD, ABRAXAS1, SCN4B, NACC2, RTN4, BST2, SAR1B, SLC5A5, SPATA22, HEXB, MFAP1, DLGAP5, DRD5, HOXB9, ZMIZ1, USP33, MPG, WDR7, IL23A, YAP1, DNAJA1, PLAU, MT3, TRIT1, RCSD1, RRM2B, WASHC4, PPP6R1, ADI1, GFAP, CRTAM, PSMB8, MREG, LZTS1, MCF2L, PDS5B, PAX2, SERPINB10, FOXF1, VWA2, KCNE5, FCER1A, SLC3A2, NME1, GRHL3, ACOX2, ZCCHC17, MYH6, SLC34A3, VEGFA, RAN, PKP1, MED31, TRAF2, RAP2A, HLA-F, GAL3ST3, CCSAP, ECHDC1, ACSL4, APEH, NCOR1, ERCC6, SYT7, AVP, ARFGEF2, CALCA, DCN, DRD3, NUDT4, DRD1, ADAMTSL4, ASXL2, GMPS, SAA1, CLTC, SERPING1, GHRL, PLEKHG7, SMAD2, SLC16A4, CD7, PAQR7, NUP42, CACNB3, TUBAL3, P2RX1, ATP5PO, STX2, ATP6AP1, CCDC88B, CLSPN, TENM1, CCNE2, CRYAB, CYP3A7, CTNNB1, NFKBIA, RAET1G, INPP5K, PHB2, ABCG1, CSF2, DPF3, NDUFAF2, EGF, RAD51AP1, SALL3, SNX5, GTF2A1L, XBP1, HSPA2, BDNF, OPRK1, CEP43, NAPG, KLRK1, BASP1, CAMK2A, ITGAL, UBE2C, SLC31A2, RPS6, ATP6V1F, RET, POLD4, PTGER4, PUS1, PIK3CA, RAE1, HIF1A, TAF1, DRC1, DHX36, IFI35, SELENOS, ATP1B1, ADH1A, LIG3, IRF8, PAXIP1, DLG3, WFDC10A, APLN, CCND3, RPL3, C1QA, EIF3B, FOXRED1, HEG1, IFIT2, B3GLCT, PDGFB, RTCB, NDUFB7, GREM1, KLRC2, PDE1A, BRCA2, CST7, AKAP9, MAD1L1, NBN, ABCA1, VEGFB, CXCL14, HSPA5, UVRAG, UGT1A9, C2CD4B, COL6A3, ATP6V1E2, RASA3, RPA1, CKAP5, SLU7, TPK1, ATP5PD, FBN2, MUS81, SMG5, KCNC1, CCN2, HES5, FER, OSR1, CDK5, CCN1, INSM1, DVL2, PRDM14, C4BPA, SLC26A9, SETD3, NMUR2, TUBB, UFL1, PTPN11, HUS1B, MYO1D, DKK3, POU3F2, PKN3, CAPZB, PCDH12, DUSP4, CIAO2B, ARHGEF5, ELF4, PDE2A, PML, FKBP1A, TLR3, EMC4, SCAP, TNRC6A, ARG1, POLR2E, ALB, B3GAT1, MAK, KIF16B, JAK2, THNSL1, RARG, BABAM1, SEZ6, BLM, SACK1B, U2AF2, MYBPC1, HSP90AB1, CYBA, PIK3CB, GSTM4, ZFPM1, PTX3, CDH5, CADPS2, TRDN, MSX2, LAMP2, SUZ12, MEN1, GLI3, LYG2, CD82, HDAC10, CYP1A2, GRM2, SPTBN4, STK11, VAMP5, SVIL, MFRP, OR14L1, CSRNP1, PPFIA2, CRTC1, HRH2, CACNG1, AMER1, RNASEL, VCP, UBQLN1, GLRA1, SPHK1, SHANK2, SPON2, CLTCL1, GDNF, PDCD6IP, CRYGA, CASP8AP2, GNAS, GSTM3, PMAIP1, RANGAP1, GRIN2D, PKM, REG3G, TNFRSF14, CCL5, TSPAN10, PPM1L, BMP4, SGCA, FCER1G, HNRNPK, ULK1, CDC42SE2, FOXD1, MBD3, ANO4, PDE6C, NPC1L1, POLR3C, TBCD, NOD2, UBE2N, OCSTAMP, EXOSC4, PLOD3, ADAM9, MAOA, RNPEP, CALHM6, AKAP6, FYN, NRAS, IRF7, ADAM10, ERN1, MYL12A, HLA-DRB4, SETX, CALM3, SDR42E1, BAZ1B, TRIAP1, KCNJ16, ZEB2, IAPP, KCNAB1, EFNB3, MYLK, TTC21A, PARK7, UFSP1, HTR1D, REN, MCF2L2, BMP6, CDK5RAP3, FPR1, CPNE5, CRMP1, SOX3, RAP1A, NDUFA7, HTRA2, PIK3R6, KBTBD6, POMZP3, DAZL, MLIP, PER3, PPM1B, PRIM2, GBA1, TRPC6, PDE4D, ILK, CAMK1D, PCBP4, RAB4B, SLCO3A1, CD59, MMP7, SRSF3, RUVBL2, PLA2R1, WEE1, FZR1, RPS10, GCG, TERF1, LEFTY2, IFNA7, GCNT7, CALHM1, IGF1R, RPL27, MAP3K2, TYRO3, ADCY2, ING2, BMP8B, SUCLA2, RNF2, CDC37, STXBP3, SYT1, ARL6, JUN, ZNF483, DLG1, EGFR, SLF2, ZNF385A, BRD4, SF3B3, TWF1, ADNP2, GALK1, ARRB1, UNG, OTX1, PDSS2, AMACR, MACROH2A1, OR1S2, FOXP1, OSBPL5, KITLG, LAMA5, CD40, PPP1R35, SCN2A, PRKAG1, DERL3, KLHL3, HRH3, AK2, MDM2, NTSR2, SMPD4, MUC16, BCL2L11, CER1, FBXW7, TMEM39B, NME1-NME2, GJB6, RPH3AL, B3GNT9
Column: pone.0200003.s006.txt--DLD

Genes (2028): TCHH, TP53INP2, ANKRD1, TFPI, S1PR3, ATP6V0C, CNGA2, PLA2G1B, DMPK, CLC, ARC, SEMA3F, FOS, FXR2, DRD5, MFF, BCL9, CETP, PRKCB, STARD13, GMIP, SAP30, KCNB1, WBP11, RTL10, HDAC3, SPON2, SPINK9, KIF2A, RFC2, UBE2L3, PTGS2, KCNA7, TSC1, NKX2-3, IRS4, IL23A, C1QTNF1, MAN1B1, SLX1B, NUMBL, CBFA2T3, SMC6, ORM2, ICE1, USP5, ASS1, CCL21, RNF168, PPP1R1B, FRAS1, FCGR1A, MRM1, SLC24A5, CBLB, EPGN, ARHGEF37, CLEC6A, ADAM8, NPHP1, CDON, TRPV4, MAFB, GOPC, ATP5PO, WNT11, DKK1, CKAP5, LMO3, THOC3, CYC1, CUL5, HOXD4, ABHD2, GABBR1, KHDRBS1, ZNF189, TMED3, SLC23A2, SLX1A, OXT, TYMS, FBL, INTS6, MAL, KAZN, NFX1, HNRNPLL, CHRNA10, FZR1, GNA12, HOXB8, LRP2, HMGCS1, IL12A, PRKAR1A, TEX14, VDAC3, SLC35A4, CALM2, DBH, PMAIP1, MYLK, HAUS2, ST3GAL3, DSTYK, OVOL2, RFC4, SLC4A1, GABRG1, ZNF207, HOXD10, FABP5, HEYL, TESK1, NFIA, SREBF1, EXOSC6, CCR2, TCAP, MCTS1, MAP3K11, AOC3, GRSF1, DEFA4, MDM4, CDKN1B, TAF6, SRPRB, ZNF385A, PSMC2, ARIH2, ADAR, FGFR3, VANGL2, INTS3, ZHX3, NDUFS1, H3-4, CNTN4, VEGFD, NKX2-6, PCNT, OR4F15, TPM2, CHD7, U2AF1, SCGB2A1, KIF26A, UBE2D1, P2RX5, FAM131B, CAPNS2, KLHL9, H1-5, SPTAN1, SUGP2, UCN, MSX1, GLA, UGT2B4, GPLD1, FANCF, USP9Y, ATP2B4, HLA-G, HSPA8, GAS6, PBX1, SLC13A4, ST6GALNAC4, ADIPOQ, CREB1, TACR1, ERFE, RFC1, SAMSN1, CEBPA, GP6, BECN1, KARS1, FOXP2, ASCL1, SRC, MAP4K1, RAC1, CACNA2D4, CSF1R, SYT16, IGLL5, ARAF, MLX, SYCE3, CCAR2, FKBP14, NME1, CD38, USP44, RIDA, PXMP2, CAPN3, STAT3, ADCY8, PIM1, IL12B, TRIM6, NXT1, CDC14A, MMP9, PDGFB, PLA2G4E, H4C12, UPF1, PGM3, SHROOM4, ITIH5, AURKC, SRRM4, CAV2, CSNK1D, CAPZA3, TMEM65, PADI4, PDE1B, ATP2B1, UBE2V2, RPS6KB1, CARMIL2, ACADVL, HOXA5, EVI5L, ACOX2, OSBPL1A, VNN1, TRPV5, SLC2A6, ALOX12, KLF4, MDC1, AGTR2, EDN2, SERINC5, SMO, PDCD6IP, CCNA2, HCK, INPP5K, WASF1, MAPT, PLK2, NR0B2, NR2C2, TNFRSF10A, PTPA, NCKIPSD, H3C13, MED7, ACVRL1, IDE, CDS1, NBPF3, PAPSS1, ENTPD2, TLR6, PDE3A, MLIP, SMAD3, TLL1, EZR, UBQLN1, PHKA1, IL18BP, GNAL, COL9A2, POLR2L, PPP3CA, GRIN2A, ARHGAP35, DLX2, ABCA3, FBXL15, IFNA4, IFNA14, SLITRK6, DHX36, NOD2, PPP1R27, MBNL1, HSPA1B, PLOD3, ZAP70, HLA-DRB5, POU2F3, CNTROB, SCARA3, WNT4, RBX1, ARHGAP6, FKBP1A, NT5E, UQCRB, USH1C, TAOK3, PSMD4, SYT2, SLC10A5, APOA5, ACSL4, PTPRN2, NR1I3, CCL3L1, FMN1, UBAP2L, CHEK1, LEMD2, CELSR1, RBCK1, CITED2, PRKCG, LEP, MRE11, UBD, KRT8, TFIP11, ITSN1, SLC26A4, SRCIN1, FCRL2, COL6A2, MPI, VIPR1, CRK, HPN, IFT74, POLA2, FCER1G, ARRB2, JUN, FAT1, FIS1, GALR1, MORF4L1, CEP135, HSP90AA1, PAX2, VAV1, PFKFB4, GTPBP2, PPIF, IFNE, ZMAT1, VPS33B, HES1, SDC2, EZH2, IKBKB, COX8A, EVL, QTRT2, TAF1, ELOVL2, SETD2, ACTN3, CDK6, CERS4, LGALS3BP, ICAM2, EGFR, GOLIM4, GORASP1, ELOVL1, GPD1L, H4C13, SYTL4, ETV3L, MYOCD, H4C8, ARL3, LMAN2, NEU1, RPS21, HDAC7, CEP70, ZNF676, ACVR1, CLN6, MMUT, GPRC5B, CNDP2, MTIF3, BMPR1A, SPI1, FOXO3, GIT1, UBE2B, WRN, GCN1, IRAK2, KAT7, CPNE1, PSMC4, ELP3, RASGRP1, RRAGC, S100A7, C2, LSM3, SLC34A1, IGF1, MCFD2, STC1, MRPS21, AP1S2, GNG10, MSH4, PMPCB, LSM7, LSM10, PSMB3, PSMC1, PAFAH1B2, ATP1B1, HEY1, IRAK3, PIGN, CHRNA4, GPR88, GPRASP3, CERS2, NCAPD2, GREM1, HNF4A, STXBP5L, SERPINF2, BAG5, ANGPT1, POU1F1, ARHGEF16, KCNQ2, CDK5RAP1, GRID2, SGO2, CASQ2, FN1, ETV6, DHX58, USH1G, ITGA5, PDGFD, KAT2B, MSN, SLC36A1, MTF1, GNA13, CHD5, TREML1, AKT2, PRKCZ, RDH16, SPTA1, COBL, ERH, UBB, SLC17A8, RP9, IL36RN, AZI2, MYPN, STK32C, MYH7, TUBG1, PLCG1, THBS2, COG3, YAP1, BTBD6, BRCA1, PIK3IP1, LDB1, BRINP3, MAPK14, SYT4, RPS27L, ADRA1A, GNAO1, ZFYVE19, RAPGEF4, MCCC2, PPP1R1A, ALDOA, DNMT3B, EBNA1BP2, SORBS1, WHAMM, HSPB1, FOXF1, ANXA7, WNT5B, NKX6-1, RPL37A, SYCP1, ADORA1, CEP19, ATP1A2, SUMO1, COL2A1, FGF22, CRNN, MAP3K4, KLHL29, GYG2, CCN1, GNA11, RAE1, CORO1C, TIMM22, BEND3, SLC22A2, BMF, GALT, ST3GAL1, UBE3A, UBE2D3, PTGER3, NUP107, PANK3, APOL1, CA2, CALCA, CAT, ACP5, CDY1B, SAE1, MGLL, ABCC9, RBP1, TRADD, PRIM2, CUEDC2, GNAT1, USP7, SLC25A1, CD3G, MYO9B, FGF1, ARNT, UBA52, PSMB1, ATP6V1E2, NHP2, NOS1AP, NCOA3, DDIT3, NMUR1, DOCK7, CDK5, NDUFB6, OR2W1, GIPR, NDOR1, GAS2L2, GAB2, TGM2, TAF1A, PLPP2, ADAM10, NUDT16, SEMA6A, PAFAH1B1, H2BC17, CTNNBIP1, ANO9, MRPL20, FOXD3, MID1IP1, STX12, CCL14, FURIN, PLD2, CHRNB4, EXOSC5, TRMT61B, CHL1, KRAS, SAA1, CCL4, VCPKMT, CD276, PRLR, SPOCK2, CTSD, A1CF, ARHGEF9, GLI1, PCF11, GNA14, NAALAD2, AMDHD2, NAA16, LY6G6D, SERPINB9, IMPA1, KIF3A, DYNC1H1, OPRL1, C1QTNF9B, HPR, PTGER4, EPHA8, VPS4B, ESR2, KEL, TRPV1, OR2AE1, DMC1, RPS2, CASP14, DVL1, PLET1, CALM3, CHERP, KLHL8, JAK3, TPR, OR52R1, GFAP, NOS1, USP9X, NSMCE1, CX3CL1, KIR2DS4, HMOX1, GM2A, IL17F, CXCL2, ADCYAP1, SPTY2D1, H2AX, SLC25A23, CLCN4, PHB1, RARA, INS, TBXT, RPA1, ZMIZ2, SGK2, ST6GALNAC5, NDUFA12, RAB11B, EIF2AK4, WNT5A, GRIN1, HGF, EDC3, PRKCQ, NDUFB8, INHBA, GSK3A, SKA3, FAM20A, CDH2, CD74, AMHR2, ORC2, OR51S1, FGF13, STAT5A, ICAM3, OR13A1, SH3RF1, TRMT10C, DYNC2H1, SERPINA4, GCNT3, PSMD8, CMTM2, SRP68, PKIB, VTN, YBX1, KRT18, HCRTR2, SSX2IP, SOS1, ABAT, MYRIP, MYOC, PDK1, SSH1, AKAP5, P2RX3, LMOD3, PROM1, ABCC3, RAB11A, FHIT, CALR, TCF21, MAPKAPK5, CLIP1, RECQL5, IFT56, ACAD10, HDAC5, RUVBL2, NDUFV1, CYP1B1, LRRK2, ZP2, CRHR1, E4F1, YES1, ANGPTL4, PDXP, AHR, CDKN2B, MRPL46, TIPARP, RNASEL, SPIRE1, RAB13, SERPINA10, GPM6A, NPPC, SLC1A2, PKD1, GNG7, SLC30A2, CD5, APOBEC1, ARTN, SLC1A3, PDCD6, STAU2, ESRRA, BMP6, TPK1, SPIDR, VEGFA, OR52B4, BMP7, HOOK3, CCL19, APOE, KLHL22, DNM1, ARF4, MET, CHCHD1, SYNE2, MDM2, ITGB1, APOD, SLC2A12, IFT52, ADAM22, RP1L1, CYCS, ATP5IF1, TEX11, HOXA11, SHOX2, HTR5A, TNFRSF21, IFITM2, NDUFAB1, ODC1, AURKAIP1, IRAK4, UVRAG, PIK3R3, SNRNP70, FOLR1, EHMT2, EGF, DIPK2A, RRP1, RPA3, USP38, ASH2L, PSMA3, LAMB1, CRABP2, APEX1, GTF2H4, PUM3, AP1M2, IFNA8, CYP2E1, IFNB1, CEBPE, CACNA2D3, CTSC, LIPC, ST6GALNAC1, CCL5, MAP6D1, ACVR1B, ADORA2A, NDUFS4, IFI16, MED1, RPSA, VAMP1, RAG2, ARHGAP31, RNPEPL1, ISLR2, NPY5R, SLC48A1, CTNNA3, KCNH1, PDGFRB, APC, ATP1B2, SLCO1B1, STAMBP, PRDM1, DUOXA1, PTK2, POLR2A, OR8S1, HK2, SLC1A5, SET, HPX, KCNH5, FLT4, PCSK4, WNK3, DEK, DLL4, SOX9, PNPO, RAC2, MSH6, E2F1, H2AZ1, RAN, CNIH3, RPS27A, AUH, H3-3B, NHERF1, SLC46A1, COL26A1, MRPL16, ISL1, DPP3, PIGW, AIF1, SLC26A3, SMOX, ADAMTS16, FGF7, CYP4F22, CDC6, RAF1, SMAD1, MMP15, TGFB2, DOT1L, NR3C1, WNT1, OR10J1, GPI, BDH1, RPS6KA4, USP33, NFIB, GDNF, BCL2, DPY19L2, PTPRJ, RNASE1, MYOG, SOX14, PDCD5, LAMB2, BCL11B, DNAJC28, SLC16A4, SLC25A6, DCN, GPR27, GPC4, HLA-DRB4, FKBP1B, DLG1, SLC9A2, TUBGCP6, MALT1, RPF1, CAPRIN2, GALR2, SLC6A4, H4C1, SLC35B2, ARID3A, PLB1, RAB11FIP5, LRRC72, SORT1, SRI, TFAP2A, CASP2, ID4, ARSI, TIPRL, NLRP3, HRAS, IFNGR1, TACSTD2, FGD1, TYROBP, EDNRA, ATP9A, RPL23, FLCN, RASSF1, KCNJ16, OSBPL11, RNF4, OC90, GSTM2, MCPH1, EGR3, PDCD10, HTT, SIRT2, NDEL1, NDUFA7, GTF2E2, BCL6, SSPN, SLIT2, OR7G2, APOH, FOXJ1, NEUROD1, NAT16, IRX3, EBAG9, CTNNB1, PKD2L1, KRT16, BGLAP, IHH, DCP1B, COL7A1, FGF21, SPHK1, AKAP8L, IGFBP5, FLACC1, SPINK13, HLA-DRB1, CRISPLD2, TWIST1, RAB7A, MAP3K19, HUS1B, ENDOU, CEPT1, SLC6A3, POFUT3, TRAF2, OR52J3, FGG, NR5A2, PLA2R1, TRIM54, CERS3, CD40, MOCOS, PSMA5, FGF19, PAX5, CACNA1E, CTSS, RNF20, CACTIN, ACER2, PIGA, CYBA, IGLL1, HK3, RASSF2, SNIP1, CTSB, AXIN1, DIRAS1, KCNA4, SULT1C2, IFT54, RNASE3, PACSIN1, ARF1, TCIRG1, ACTL8, SULF1, FGFR2, ULK4, DPM1, NUP153, BTN3A1, LGALS9, ACTN2, TRAPPC6B, PXDNL, OGT, PPARD, ANK2, NDUFS2, PRKG1, WWC1, IDH1, TSPY10, SLC29A1, SPRR2G, RGS18, CHGA, RAG1, RAB9A, MAP2K2, PRKAA1, KCND3, KCNH4, MFN2, PRELID1, MAG, PSMC6, BAD, ATG5, NEK7, SUV39H2, PDILT, ERCC5, MICA, ADRA1B, PC, UGT1A1, NDST1, MYF5, SLC18A2, RPS29, COL3A1, EIF2S2, RPS8, PER2, GAR1, SENP2, DMBT1, CARD16, MYH7B, CASP8, ARL2, DMTN, NKX2-1, ATP13A2, FGF10, KDM4C, BBC3, ALOXE3, TMOD4, ALS2, CNOT9, ANO8, PRMT6, KRTAP20-2, MT1M, DUSP10, SERPIND1, YWHAE, KCNIP3, FOXH1, MIF, TAF9, EIF4A2, UBIAD1, SNX31, G6PC3, ORC4, NUP37, HAVCR2, CCNE1, UGT1A7, ACTB, LTF, WFIKKN1, SMAD9, PLA2G2D, ACAD9, XDH, MGARP, CIP2A, NPM2, PRKDC, HLA-DQA2, ATP5F1A, MOGS, FOLR3, C2CD4A, JAK2, PSMD6, PSME2, IRF7, E2F4, ZNF277, CTPS2, TGFBR2, RANBP17, RFWD3, PRKAB1, ACOT8, SYNJ1, SIRT1, RACK1, LDHC, CCR7, DCC, GOLGA3, PLTP, TRIM21, VIP, LIN7A, ABHD3, HLA-DMB, AWAT1, UST, PDE9A, EPHB2, ARHGEF2, AMFR, MT3, FOXE3, TAT, PSMF1, BIN3, TOP2A, KERA, FASN, TAF4, LMO4, DACT1, CCDC9, BRK1, CHD8, LRP5, MMP1, OR4D10, CDHR5, KCNJ10, RNPS1, PSMB2, ATP7A, WASL, TRERF1, RRM1, SSTR5, IL2RA, CLIC5, C9, PDK4, KLB, MBTPS2, TSSK2, DMD, ATP5PB, GAPDHS, CAPN2, PNISR, ADCYAP1R1, TADA1, TNFRSF11B, BBOX1, PDHA1, IL27, ECI1, MYL1, CHORDC1, MRPS28, SLC35D1, CTSG, NEU4, PSMD1, PIK3CA, NSDHL, DMRT3, FMNL1, CCL8, GET4, NMUR2, PTPN13, TRH, TSPO, SFRP4, AIFM3, PODN, MAP2K7, MTERF2, COA4, PPAT, AANAT, PSMD13, S100A10, ASL, RHOD, CSRP2, SMC4, GJC1, OLIG3, GLS, PIK3R1, GNAQ, NPR3, SPINT1, ATP8A1, PRKRA, PLA2G4A, EPB41L5, MRPS12, ARSB, CYP4F2, PHKG1, DHH, IFNA21, HLA-DMA, PCSK1, MBP, PTF1A, WIF1, PSME4, ETFA, PSEN1, ATM, DLG4, ERC2, PKN1, AP3B1, TAS2R60, FGF8, OLFM4, FAT2, TBX21, DHX30, CREB3, CCT7, NRP1, SEC22B, ATAD1, NKD2, PRKCD, SLC22A5, SLC9A1, BMP10, ADA, CCDC102A, SNX16, IFNG, STX2, OSR1, SYNJ2, MPV17L2, ANXA2, H2BC14, PSMD3, MAML2, PLA2G12A, CDC23, RPLP2, SCN1A, NOX4, APOC3, PIK3C2A, RAB8A, ACAN, GABRD, CD36, PTEN, HLA-DQA1, KANSL3, MICB, RGS17, CDKN2A, PRKG2, HSPH1, STC2, CDY1, P2RY10, SLC16A9, PLA2G6, KISS1, PYDC2, TGFB3, CCL3L3, DLGAP5, RPL18A, KCNK3, NLRP1, NPW, GAPDH, HBG2, IPO7, NAGLU, PPP1R3E, ACHE, IL6, MAP3K20, SNCB, CCDC28B, CCL4L2, SLC25A17, CADPS, H4C3, FFAR1, TAP2, VCPIP1, PDIA4, MIIP, SF3A1, SNCA, SLC27A5, CAMK4, ATP6V1C1, S100B, GDF3, NOL3, B3GAT3, TRIM40, DCAF6, COL1A2, SLITRK4, UXT, ZNF423, WNT16, AMN, PPM1A, STS, MBL2, GKN1, CYP2C8, TRPC4, ARFGEF1, GRIA1, MAOA, RPP21, RPP40, CYP4B1, SLC26A5, MMAB, CEBPG, PANX1, STARD6, SUPT3H, TGFBR3, EGLN1, PLCD1, ZBTB17, KAT2A, SOCS7, KCNQ1, CENPO, EIF2B5, CSF3, ITPKB, GPD2, PTPRC, FOXD1, FNTA, CWC22, MVB12B, TTPA, RBBP4, TDP2, HTR2A, ZFYVE16, FASTKD3, ATF2, RABGAP1L, TRIM27, CNTN2, FLRT1, TLR4, PPARG, NOG, TNFRSF12A, CDK4, ITGAX, ARHGEF7, MACROH2A1, SOS2, CDHR2, UPK3A, POU3F1, RIN1, SKI, MMP14, GRHL2, ADGRF5, TERF1, FBXO11, MAN2B2, OCLN, CD3E, GPX1, ADCY5, PPP1R16B, JPH1, GSK3B, SLC11A1, RPL27, MYC, CMPK1, ADNP, FETUB, CARM1, CALM1, RUNX1, SCRT2, GABRB2, KCNJ2, APLNR, PCGF2, ARHGDIB, MYL2, APP, SEMA5A, KMT2C, EPHA2, KLHL3, PSMB9, LAMA2, IFNL2, IL1B, MAN2B1, SELPLG, PPP1R11, FGD4, COL11A1, HAS1, TMPRSS5, FMR1, CTDP1, LHX1, POLR2B, DHFR, SLC25A10, IL17A, PANK2, TGFBRAP1, NEK11, MAGEA3, PANX3, CLASP2, H3-3A, IL6R, MMP13, IRAK1, SAP18, KIF14, PARP16, AQP1, HIF1A, CPLX1, TRIM28, ICAM1, NKX2-5, PPP2R5B, SIAH3, TGFB1I1, PDRG1, STRADB, LAT, TBX5, PFKM, CLN3, TENM1, VPS11, TREM1, NONO, SDHAF2, TANK, PEBP1, CRB3, MYF6, SERPINH1, DDX10, RB1, BUB1B, CSNK2A2, DLC1, ADH4, EFR3A, SDCBP, AGT, ARHGEF11, RPL19, STRA8, AVPR2, FBXW11, RNF19A, MAPK1, AP1AR, CORO1A, TBX20, HDAC1, SLC31A2, UTS2R, FOSB, FNDC5, MAPK11, RHOB, EP300, ZP3, ARHGDIA, IL5, NOTCH1, DOCK3, RSU1, CSNK2B, HIVEP1, NEURL1, ELFN2, TPM3, PLEKHA8, SLMAP, PARK7, FADS2, BCAS3, GFPT1, RGS7, TMEM161A, RPS17, TRIM15, RAD51B, PIWIL4, PLK1, MYORG, PIP5K1A, AKT1, RP1, RRH, BRD7, C1QBP, LRP4, CBL, TNFRSF4, RAB6C, EIF4EBP1, ACCS, MAP1B, CDC5L, RHOG, SPINK2, PLEC, STRA6, PDZK1, TRIM2, SGCZ, GLMN, GINS4, AP1S1, RFFL, PNMT, ATP2A2, PIWIL2, PITX2, LCLAT1, APPL1, TBX1, BCL2L11, NLRP2B, MAGED1, NCOA1, IFNA7, TBR1, SPC24, NCKAP1L, GUCY2F, MAGOH, PRKAR2A, CDK5R1, TRMT10A, ERCC3, PTGES2, NUP214, HOXB5, PHOX2A, RPL30, TLN1, NCR3, ITIH4, MUC1, DAB2IP, ADCY6, RNASET2, SCUBE3, PTH, HYOU1, PDE6G, BAX, ARFGAP3, IRF1, CUL1, LDLR, MAGEA2B, TAB3, TFDP1, IL15, ZC3H12A, CAMK2B, TNF, CAV1, DTNBP1, PAXIP1, UBE2K, RFX3, SCN10A, MSX2, ACOD1, RIPPLY2, HOXC13, TMED2, ERBB2, TSNARE1, NRG1, MYLIP, RHBDF1, INPP4A, NODAL, EEF1AKMT2, BAK1, WNK1, CDKL2, LRP6, CHP2, ALKBH3, MLH1, TLX2, TRMT6, CYP27A1, FGD5, EED, HSPA2, BIRC7, DNAJC3, RC3H1, CRTC1, ACAA1, POMZP3, HSD17B4, IL21, MRPL22, BLVRA, PGRMC1, NME5, ESAM, ATP6V1B2, PGR, TNFSF10, MTOR, PLCD4, NPHP3, DLX6, DPP4, APOLD1, NR2E3, CDH8, IGF2R, SLC16A3, NEUROG3, WSB1, POLE, NECTIN2, PSMC3, OSMR, PTPRZ1, PRPH2, RPS18, KDM5C, MDK, MAGI2, ATP1B3, SFRP1, SGCB, SYP, IL10, CHST12, NPFF, RPL7, TAF9B, H4C5, TAPBP, SNX5, S100P, TMC2, TOLLIP, LPCAT4, PLN, NKX3-1, KCNK6, DAND5, ATP5F1D, KLHL28, TRPA1, BIRC3, BTG3, NME7, C3, WNT7A, SNW1, RPN1, NLRP6, RIMS3, POLR2C, CEACAM1, RELN, UBE2S, CCNB1, MTERF4, PHPT1, RPS19, CHST11, BRINP2, CBS, BCO1, COX6A2, INPP5A, ADAMTS1, RTP2, TLR8, PAOX, SLC7A3, MAPK3, SYNDIG1, DHX16, FZD10, C8A, PAM, PLK4, RPL3L, NTRK3, SRSF4, NGF, ZFP1, PDZD11, NOP58, HNRNPC, TFR2, DKKL1, ULBP2, WWTR1, SCRIB, FLI1, PHOSPHO2-KLHL23, SYT12, MRPL38, AMOT, C2CD4C, FARP1, SHMT1, SELENON, IL4R, BUB3, TPGS1, TBC1D30, TGFBR1, RHBG, FPGS, CD2AP, HR, NPPA, GLRA1, EFEMP1, FLNC, LEO1, MOCS2, SF3B6, MYL7, FAF1, ACSL3, TULP1, GNAI3, CLTA, RDH10, NCKAP1, IL1R1, RAP1B, CDH1, TRPC6, DYDC1, FAH, CPZ, NUP62, ATCAY, MAP1LC3C, PLEKHG6, CD83, ALOX15B, NADSYN1, CRKL, SMARCA5, MMS22L, HNF1B, RCE1, NF1, ATP6V0E2, INSR, ILK, ANXA4, NELFE, IL1A, DDX21, PCLO, FGA, ITGA2, KLHL1, TNFRSF11A, RPL26, GNMT, PIN1, MYH6, FRMD7, TK1, GPSM2, FOXA1, RPL37, CRB2, CLTRN, KRTAP5-4, MED30, TGFB1, RGS14, SLC44A2, IL4, CLCF1, PIK3R6, TYRO3, LAT2, PLPP3, EDN1, RBBP5, HBEGF, CLTCL1, CETN2, FBXO31, CDC42, UBC, GHRH, PTTG2, BSN, ST3GAL2, KMT5B, GPR4, RAMP2, COL6A1, GABRR1, TNFSF11, CAMK2A, NLGN4Y, ATP8B1, CSNK1G2, DCAF16, RNF41, NDUFV2, SRD5A1, EIF2S3, PDPK1, ITGA8, NTRK2, CCDC8, ESPL1, EHD3, ALPK3, NUP205, ZFPM2, IBTK, REL, VEGFB, MIS18BP1, KCNB2, INPP5F, SOD3, STING1, NEUROD2, G6PC2, IBSP, RSAD2, LIN7B, CAP1, INPP5E, CDKN1C, SLC7A5, UNC5B, DLX5, BMP2, TNIK, POLB, INTS7, PATL2, WBP2NL, PRKAA2, SMAD4, CLDN25, HLA-DRB3, TIAM1, BTK, BBS7, NISCH, NFKB1, RYR2, SYNPO2L, TACR2, IL33R, RPE65, SQSTM1, EFNB2, C1QTNF2, FXR1, TMEM106B, TRIM72, GMPR, NR2F2, MEF2B, ATP5MC1, PRICKLE1, PSMD2, SPTBN1, PIGK, NR1H4, RPL15, GSTP1, LYN, ERBB4, GATA2, VPS25, FOXO1, TLR2, CHD1L, PPP1CB, SYS1, VAMP2, GPR143, COL23A1, SPART, IKBKG, ITGB3BP, RGN, FYN, RHOA, BSG, POLD1, SEMA3E, CYP2A6, RERE, PELI1, PPARGC1A, RELA, LEFTY2, POLR2I, PAK1, NCSTN, CAPN11, DEAF1, PLCE1, STK26, CXCL13, CXCR4, VPS4A, NTRK1, FABP7, GAL3ST4, SNAP47, AKR1C1, EOMES, KDELR1, BEX3, LIG4, LDHAL6B, PATZ1, RPTOR, BMP4, SPN, SORL1, BCAT2, TAS2R1, COXFA4L2, EIF1, HDDC3, CSF1, CHI3L1, SPTBN2, IMMP2L, NOX1, CEP250, HHEX, CMA1, TBCC, PKLR, CACNB4, NTS, KIF22, AACS, GATA1, RFX6, HSP90AB1, PROP1, YWHAB, DNAH7, CHEK2, USP30, F2R, PPP1R15A, NIPBL, ITGAV, KRIT1, CCT8, PRKAG2, SLC9B1, PDGFA, DERL2, SNAI2, MTHFD1L, MTNR1B, NUP43, PIM3
Column: pone.0200003.s006.txt--DLAT

Paper: PMC6049916 (part 15 of 145)
